Gene lists read by software from the paper's tables and supplementary files (Rummagene). Names were converted to human gene symbols, whatever the organism studied; row order is not kept.

Genes (11): ANGPTL4, DLG4, FKBP5, G6PC1, GAPDH, SGK1, SYN1, SYP, SYT1, TAT, TSC22D3
Column: mmc1.docx-0-Genes
Caption: Multimedia component 1

Paper: PMC10785155
